Source: Rummagene, which extracts columns of genes from supplementary tables. Genes are given as human symbols even where the study used another organism, and not in the table's order.

Genes (133): ABCC4, ACP1, ACTG1, ADRM1, AK1, ALDOA, ANK1, ANKFY1, ANKRD13A, ARHGEF17, ATP2B4, ATP7A, BLVRA, BLVRB, CA1, CA2, CALR, CAT, CFL1, CUL3, DCUN1D1, DCXR, DDI2, DMTN, DNAJB2, DPP3, EIF5AL1, EPB41, EPB42, FAS, FBXO7, FDPS, FN3K, FN3KRP, GAPDH, GCLM, GSTO1, GYPA, H2BC13, H4C1, HBA1, HBB, HBD, HBG1, HPRT1, HSPA1B, HSPA8, IDE, LTA4H, MDH1, MPP1, MPST, MTURN, MYL11, NEDD8, OTUB1, OTULIN, PA2G4, PDCD6IP, PIP4K2A, PPIA, PPP2R1A, PRDX2, PRDX6, PSMA1, PSMA2, PSMA3, PSMA4, PSMA5, PSMA6, PSMA7, PSMB1, PSMB10, PSMB2, PSMB4, PSMB5, PSMB6, PSMB7, PSMC3, PSMD2, PSME1, RAB1B, RAD23A, RAD23B, RAN, RNF123, RNF20, RNH1, S100A6, SERINC3, SLC14A1, SLC29A1, SLC2A1, SLC43A3, SLC4A1, SMIM5, SPTA1, SPTB, STOM, STX4, TGM2, TPM3, TRPM3, TUBA1B, TUBB4B, TULP4, TXN, UBA1, UBA52, UBAC1, UBE2D4, UBE2L3, UBE2N, UBE2O, UCHL5, UMAD1, USP14, USP15, USP5, USP9X, WDR1, WIPI2, XK, YKT6, YOD1, YWHAB, YWHAE, YWHAG, YWHAQ, YWHAZ, ZFP37, ZNF644, ZZEF1
Column: mmc17.xlsx-Site_quant-Gene_name
Caption: Supplemental Dataset 17

Genes (236): AAK1, ABRA, ACLY, ACTG1, ACYP1, ADD1, ADD2, ADGRL2, ADSL, AHCY, AHSP, AK1, ALAD, ALDH16A1, ALDH1A1, ALDH9A1, ALDOA, ANK1, ANXA7, APOA1, APOA2, APOB, APOC1, APOE, APOL1, ARHGDIA, ARHGDIB, ATIC, ATP2B3, ATP6V1E2, BAZ2A, BLVRA, BLVRB, BPGM, BROX, C3, C4B, C5, CA1, CA2, CA3, CALM1, CAMK2A, CAND1, CAPNS1, CAPZA1, CAST, CAT, CBR1, CCS, CCT2, CCT5, CCT6A, CCT7, CCT8, CDC42, CEP63, CERS4, CFB, CFL1, CHMP2A, CLU, COPS7B, CWC27, DBI, DCTN2, DDT, DIAPH1, DMTN, DNAJA4, DNAJB1, DNAJB2, DNPEP, EIF4B, EIF5A, ENO1, EPB41, EPB42, ESD, FANCI, FBXO7, FLNA, FLOT1, FLOT2, FN3KRP, GAPDH, GDI2, GFUS, GLIPR2, GLO1, GLOD4, GLRX3, GOT1, GPI, GPS1, GSR, GSTO1, GYPC, HAGH, HBA1, HBB, HBD, HBG1, HDGF, HEBP1, HINT1, HMBS, HNRNPK, HPRT1, HSP90AA1, HSP90AB1, HSPA1B, HSPA4, HSPA8, IK, ITIH1, ITIH2, KPNB1, LASP1, LDHA, LDHB, LTA4H, LXN, MDH1, MED12, MPP1, MPST, MSN, MTAP, MTPN, NANS, NME2, NSFL1C, PA2G4, PARK7, PDCD6IP, PEPD, PFDN1, PFDN5, PFKL, PGAM4, PGD, PGK1, PGM2, PHGDH, PHPT1, PIP4K2A, PKLR, PNP, PON1, PPIA, PPP2R1A, PRDX1, PRDX2, PRDX6, PRPS1, PSMA1, PSMA2, PSMA3, PSMA4, PSMA5, PSMA6, PSMA7, PSMB1, PSMB2, PSMB7, PSMC1, PSMC3, PSMC4, PSMD1, PSMD10, PSMD12, PSMD13, PSMD8, PSMD9, PSME1, PSME2, PSMF1, PTPA, PURA, QKI, RAC1, RAD23A, RAD23B, RAD51AP2, RAN, RANBP1, RAP1A, RDX, RPE, S100A12, S100A4, S100A6, SELENBP1, SERPINA1, SERPINA3, SH3BGRL, SLC2A1, SLC4A1, SNCA, SOD1, SPTA1, SPTB, ST13, STIP1, STMN1, STOM, TALDO1, TBCA, TGM2, TKFC, TMOD1, TPI1, TPM1, TPM3, TXN, UBA52, UBAC1, UBE2D2, UBE2L3, UBE2N, UBE2O, UBE2V2, UCHL3, UGP2, UROD, USP14, VCP, WARS1, WBP2, WNT9A, YWHAB, YWHAE, YWHAG, YWHAZ, ZNF337
Column: mmc12.xlsx-Site_quant-Gene_name
Caption: Supplemental Dataset 12

Genes (319): ACAT2, ACLY, ACP1, ACTG1, ACYP1, ADD1, ADD2, ADSL, AGO2, AHCY, AHSP, AK1, AKR1A1, AKR7A2, ALAD, ALDH16A1, ALDH1A1, ALDOA, AMPD3, ANK1, AP1B1, AP2A1, AP2S1, APEH, AQP3, ARG1, ARHGDIA, ASL, ATIC, ATP4B, BLMH, BLVRA, BLVRB, BPGM, BROX, CA1, CA2, CA3, CAB39, CALM1, CALR, CAND1, CAPN1, CAPZA1, CAPZB, CARM1, CAST, CAT, CCS, CCT2, CCT3, CCT5, CCT6A, CCT7, CCT8, CD44, CD47, CDC42, CFAP91, CFL1, CLTA, CLTC, CMBL, CMPK1, CNRIP1, COPS2, COPS3, COPS4, COPS7B, CSE1L, CSNK1A1, CUL2, CUL4A, CXCL3, CYB5R3, DBNL, DCTN2, DCUN1D1, DDI1, DDT, DIAPH1, DMTN, DNAJA4, DNAJB1, DNAJB2, DPP3, DYNLL2, EHD1, EIF5AL1, ENO1, EPB41, EPB42, ESD, FBXO7, FH, FLOT1, FLOT2, FN3K, FN3KRP, FSCN1, G6PD, GAPDH, GCLC, GCLM, GDI2, GFUS, GGCT, GLO1, GLOD4, GLRX, GMPR, GMPR2, GOT1, GPI, GPS1, GSR, GSTO1, GYPC, HAGH, HBA1, HBB, HBD, HBG2, HBQ1, HBZ, HDHD2, HEBP1, HGS, HINT1, HMBS, HNRNPK, HPRT1, HSP90AA1, HSP90AB1, HSPA1B, HSPA4, HSPA5, HSPA8, IDH1, IPO5, IPO7, IPO9, ISG20, IST1, ITPA, KIF5B, KPNB1, LASP1, LCP1, LDHA, LDHB, LTA4H, LXN, MAGOH, MAPRE1, MB21D2, MDH1, MPP1, MPST, MSN, MTAP, MTPN, MYH9, MYO10, NANS, NAP1L1, NAP1L4, NAPA, NAPRT, NCAM2, NEDD8, NIF3L1, NME1, NME2, NPEPPS, NRAS, NSF, NSFL1C, OAT, OLA1, OXSR1, PA2G4, PAFAH1B1, PAICS, PARK7, PCMT1, PDCD6IP, PEBP1, PFKL, PGAM1, PGD, PGK1, PGM2, PGP, PHGDH, PHPT1, PIP4K2A, PITHD1, PITPNA, PKLR, PKNOX1, PLIN3, PNP, PPA1, PPIA, PPIB, PPP1R26, PRDX1, PRDX2, PRDX6, PRKG1, PRPS1, PSMA1, PSMA2, PSMA3, PSMA4, PSMA6, PSMA7, PSMB1, PSMB2, PSMB7, PSMC3, PSMC4, PSMC5, PSMC6, PSMD2, PSMD3, PSMD4, PSMD5, PSMD9, PSME1, PSME2, PSMF1, PTPA, RAB1A, RAB1B, RAD23B, RAN, RBX1, RDX, REXO2, RFESD, RGS10, RNF123, RNH1, RNPEP, ROCK2, RPIA, RPS12, RSPH10B, S100A4, S100A6, SELENBP1, SGTA, SH3BGRL, SH3BGRL3, SKP1, SLC29A1, SLC2A1, SLC39A10, SLC4A1, SNCA, SNX9, SOD1, SPTA1, SPTB, ST13, STIP1, STOM, TALDO1, TBCA, TCP1, TGFBI, TGM2, THOP1, TICAM1, TIGAR, TKFC, TKT, TMOD1, TOB1, TPI1, TPM3, TPP2, TPT1, TSN, TSNAX, TTBK1, TTLL12, TTN, TXN, TXNL1, TXNRD1, UBA1, UBA52, UBAC1, UBE2K, UBE2L3, UBE2N, UBE2O, UBR4, UCHL3, UGP2, USP14, USP15, USP48, USP5, VCP, VPS4A, WDR1, WNT9A, XK, YOD1, YWHAB, YWHAE, YWHAG, YWHAQ, YWHAZ, ZNF337
Column: mmc13.xlsx-Site_quant-Gene_name
Caption: Supplemental Dataset 13

Genes (142): ACLY, ACP1, ACTG1, ADD2, ADM, ADRM1, AK1, ALDH16A1, ALDH1A1, ALDOA, ANK1, ANKRD13A, ATP2B4, ATP7A, BLVRA, BLVRB, CA1, CA2, CALR, CAT, CCT3, CCT7, CFL1, DCUN1D1, DDI2, DMTN, DNAJB2, EIF5AL1, ENOSF1, EPB41, EPB42, EPN1, EPS15, FAS, FDPS, FN3K, GAPDH, GAPVD1, GCLC, GCLM, GLRX, GYPA, H2BC13, H4C1, HBA1, HBB, HBD, HPRT1, HSPA1B, HSPA8, IDE, IPO7, KPNB1, LTA4H, MAP2K3, MIB1, MPP1, MPST, MTURN, NAPA, NEDD8, NME2, OAT, OTUB1, PDCD6IP, PGAM4, PIP4K2A, PLSCR1, PPIA, PPP2CA, PPP2R1A, PRDX2, PRDX6, PSMA1, PSMA2, PSMA3, PSMA4, PSMA5, PSMA6, PSMA7, PSMB1, PSMB10, PSMB2, PSMB3, PSMB4, PSMB5, PSMB7, PSMC3, PSMD4, PSME1, RAB1B, RAD23A, RAD23B, RAN, RGPD4, RNF123, RNF20, RNH1, RPS10, S100A6, SERINC3, SLC14A1, SLC29A1, SLC2A1, SLC43A3, SLC4A1, SNCA, SPTA1, SPTB, STIP1, STOM, STX4, TGM2, TPP2, TUBA1B, TUBB4B, TULP4, TXN, UBA1, UBA52, UBAC1, UBE2D4, UBE2L3, UBE2N, UBE2O, UBR4, UCHL5, UMAD1, USP14, USP15, USP5, USP9X, WDR1, XK, YOD1, YWHAB, YWHAE, YWHAG, YWHAZ, ZFP37, ZNF644, ZZEF1
Column: mmc18.xlsx-Site_quant-Gene_name
Caption: Supplemental Dataset 18

Genes (165): A1BG, ABCA7, ACHE, ADAM9, AFM, AGT, AHSG, ANTXR1, APMAP, APOB, APOC4, APOD, APOH, APOM, AQP1, ART4, ATP1B2, ATP6AP1, ATP6V0E1, ATRN, BCAM, BCHE, BLVRB, BSG, BTD, C1QA, C1R, C1RL, C2, C3, C4B, C4BPB, C6, C7, C8A, C8B, C9, CA1, CA2, CACNA2D1, CAMSAP2, CAT, CD109, CD14, CD276, CD38, CD44, CD47, CD55, CD58, CD59, CETP, CFH, CFHR2, CFHR5, CFI, CLU, CNDP1, CP, CPB2, CPN2, CR1, CREG1, CTSD, CXADR, ELANE, ERLIN2, ERMAP, F10, F11, F12, F2, FAM234A, FAS, FBLN1, FCN3, FETUB, FGB, FN1, FSIP2, GGH, GP5, GPLD1, GYPA, HBA1, HBB, HBD, HEXA, HLA-A, HLA-B, HLA-C, HLA-DPB1, HP, HPX, HRG, HYOU1, ICAM4, ITGA2, ITGA3, ITIH1, ITIH2, ITIH3, ITIH4, JCHAIN, KEL, KLKB1, KNG1, LAMP1, LCAT, LGALS3BP, LRG1, LRP1, LUM, MAN1A1, MASP1, MASP2, MINPP1, MMRN1, MPO, MPZL1, MST1, NAGLU, NCSTN, NECTIN1, NPTN, NRP1, OGN, ORM2, PCYOX1, PIEZO1, PLOD3, PLTP, PON1, PRDX1, PRDX6, PRNP, PROC, QPCT, SELENOP, SEMA7A, SERPINA1, SERPINA10, SERPINA3, SERPINA4, SERPINA7, SERPINC1, SERPIND1, SERPING1, SHBG, SLC29A1, SLC2A1, SLC43A3, SLC44A2, SLC4A1, SPPL2A, SPTA1, STT3B, SYPL1, TF, TFPI, TM2D1, TMED9, VASN, VTN, VWF
Column: mmc20.xlsx-Site_quant-Gene_name
Caption: Supplemental Dataset 20

Genes (1877): A1BG, A2M, AAK1, AAMDC, AARS1, AARSD1, AASDHPPT, ABCB6, ABCC4, ABCE1, ABCF1, ABHD14B, ABI1, ABRA, ABRAXAS2, ACAP2, ACAT2, ACHE, ACIN1, ACLY, ACO1, ACOT7, ACP1, ACSL3, ACSL4, ACSL6, ACSS2, ACTA1, ACTG1, ACTN1, ACTN4, ACTR10, ACTR1A, ACTR1B, ACTR2, ACTR3, ACY1, ADA, ADD1, ADD2, ADD3, ADH1B, ADH5, ADISSP, ADK, ADO, ADPRHL1, ADPRS, ADRM1, ADSL, AFM, AGFG1, AGFG2, AGL, AGO2, AGO3, AGT, AHCY, AHI1, AHSA1, AHSG, AHSP, AIDA, AK1, AKAP19, AKAP7, AKR1A1, AKR1C3, AKR7A2, AKT1S1, AKT3, ALAD, ALDH16A1, ALDH1A1, ALDH1L1, ALDH9A1, ALDOA, ALDOC, AMBP, AMBRA1, AMPD2, AMPD3, ANAPC4, ANK1, ANK3, ANKFY1, ANKRD13A, ANKRD28, ANKRD34C, ANKRD49, ANKRD54, ANKS1A, ANP32A, ANP32B, ANXA1, ANXA11, ANXA5, ANXA6, ANXA7, AP1B1, AP1G1, AP1M1, AP2A1, AP2A2, AP2B1, AP2M1, AP2S1, AP3D1, AP3M1, AP3S1, AP4E1, AP4S1, APBB1IP, APCS, APEH, APIP, APOA1, APOA2, APOA4, APOB, APOBEC2, APOBEC3A, APOC1, APOC2, APOC3, APOC4, APOD, APOE, APOL1, APOL3, APOM, APRT, ARAF, ARCN1, ARF1, ARF4, ARF5, ARF6, ARFGAP1, ARFGAP3, ARFIP1, ARG1, ARHGAP1, ARHGAP17, ARHGAP18, ARHGDIA, ARHGDIB, ARHGEF7, ARIH1, ARIH2, ARL15, ARMC8, ARMCX3, ARPC1A, ARPC1B, ARPC2, ARPC3, ARPC4, ARPC5, ARPC5L, ARRB1, ARRB2, ASAP1, ASL, ASMTL, ASPSCR1, ATE1, ATG2A, ATG3, ATG4A, ATG4B, ATG7, ATIC, ATL3, ATP2B4, ATP5F1B, ATP6AP1, ATP6V1A, ATP6V1B2, ATP6V1C1, ATP6V1D, ATP6V1E1, ATP6V1F, ATP6V1G1, ATP6V1H, ATP7A, ATRIP, ATXN3, AVEN, AZGP1, BABAM1, BABAM2, BAD, BAG1, BAG2, BAG5, BAG6, BANF1, BCAM, BCAS3, BCCIP, BCL2L1, BECN1, BID, BIN2, BLMH, BLVRA, BLVRB, BMP2K, BNIP1, BOLA2, BPGM, BPNT1, BRCC3, BRK1, BROX, BSDC1, BSG, BTF3, BTF3L4, C11orf68, C1QA, C1QB, C1QC, C1R, C1S, C1orf198, C2, C2CD2L, C2CD5, C3, C4B, C4BPA, C4BPB, C5, C6, C8B, C8G, C9, C9orf40, CA1, CA2, CA3, CA8, CAB39, CAD, CALCOCO1, CALM1, CALR, CALU, CAND1, CANX, CAP1, CAPN1, CAPN2, CAPN7, CAPNS1, CAPZA1, CAPZA2, CAPZB, CARD16, CARD8, CARHSP1, CARM1, CARS1, CASP14, CASP3, CASP6, CASP8, CAST, CAT, CAVIN2, CBR1, CBX3, CC2D1A, CC2D1B, CCDC117, CCDC124, CCDC187, CCDC43, CCDC6, CCDC9, CCNDBP1, CCNY, CCS, CCT2, CCT3, CCT4, CCT5, CCT6A, CCT7, CCT8, CCZ1, CD2AP, CD44, CD47, CD55, CD58, CD59, CD5L, CD99, CDC16, CDC34, CDC37, CDC42, CDK2, CDK6, CDKN2C, CDKN2D, CERT1, CETN2, CETP, CFB, CFH, CFHR1, CFL1, CHAC2, CHERP, CHMP1A, CHMP1B, CHMP2A, CHMP3, CHMP4A, CHMP4B, CHMP5, CHMP6, CHORDC1, CIAO1, CIAO2A, CIAPIN1, CIB1, CIRBP, CISD2, CKAP5, CLEC16A, CLIC1, CLIC2, CLIC4, CLINT1, CLIP1, CLNS1A, CLTA, CLTB, CLTC, CLTCL1, CLU, CMBL, CMPK1, CMPK2, CNBP, CNDP2, CNN2, CNOT12, CNOT3, CNP, CNRIP1, COASY, COMMD4, COMT, COPB1, COPB2, COPG1, COPS2, COPS3, COPS4, COPS5, COPS6, COPS7A, COPS7B, COPS8, COPZ1, CORO1B, CORO1C, CORO7, CP, CPN1, CPN2, CPNE1, CPNE3, CPPED1, CPSF2, CR1, CRADD, CRBN, CRK, CRKL, CRLF3, CRPPA, CRYL1, CRYM, CRYZL1, CSE1L, CSNK1A1, CSNK1G1, CSNK2A1, CSNK2A2, CSNK2B, CSTB, CTBP1, CTH, CTPS1, CTPS2, CTSE, CTTN, CUL1, CUL2, CUL3, CUL4A, CUL4B, CUL5, CUTA, CYB5A, CYB5R3, CYFIP1, CYRIB, CYTH1, CZIB, DAAM1, DARS1, DAZAP1, DBNL, DBR1, DCAF11, DCAF6, DCAF7, DCAF8, DCD, DCPH1, DCPS, DCTN1, DCTN2, DCTN3, DCTN4, DCTN5, DCTN6, DCTPP1, DCUN1D1, DCXR, DDB1, DDHD2, DDI2, DDT, DDX1, DDX17, DDX39B, DDX3Y, DENND1A, DENR, DERA, DFFA, DGKA, DHRS11, DHX15, DHX29, DHX9, DIAPH1, DIP2B, DIS3L2, DLG1, DMTN, DNAJA2, DNAJA4, DNAJB1, DNAJB2, DNAJB4, DNAJB6, DNAJC13, DNAJC17, DNAJC6, DNAJC9, DNM1L, DNM2, DNPEP, DNPH1, DOHH, DPCD, DPH3, DPP3, DPP9, DPYSL2, DR1, DRAP1, DRG1, DRG2, DSC2, DSP, DSTN, DTYMK, DUSP23, DYNC1I2, ECHDC1, ECPAS, EDC4, EEA1, EEF1B2, EEF1D, EEF1G, EEF2, EEFSEC, EHBP1L1, EHD1, EHD3, EIF1AX, EIF1AY, EIF2B1, EIF2B2, EIF2B3, EIF2B4, EIF2B5, EIF2D, EIF2S1, EIF2S2, EIF2S3, EIF3A, EIF3B, EIF3C, EIF3G, EIF3H, EIF3I, EIF3J, EIF3M, EIF4A1, EIF4A2, EIF4A3, EIF4B, EIF4E, EIF4G1, EIF5, EIF5A, EIF6, ELOB, ELOC, EMD, EML2, ENDOD1, ENO1, ENO2, ENOPH1, ENOSF1, EPB41, EPB41L2, EPB42, EPHX1, EPN1, EPN2, EPS15, EPS15L1, ERBB2, ERBIN, ERI3, ERMAP, ERP29, ERP44, ESD, ESYT2, ETF1, EZR, F2, F8A1, FADD, FAF1, FAH, FAM114A2, FAM131B, FAM91A1, FARSA, FARSB, FASN, FBXO22, FBXO4, FBXO7, FCHO2, FCN1, FCSK, FDPS, FEN1, FERMT3, FGA, FGGY, FH, FHIP2A, FHIT, FHOD1, FIBP, FKBP1A, FKBP4, FKBP5, FKBPL, FLAD1, FLNA, FLOT1, FLOT2, FN1, FN3K, FN3KRP, FNBP1L, FNTA, FNTB, FOCAD, FRMD3, FRMD4A, FSCN1, FTH1, FTL, FTO, G3BP1, G3BP2, G6PD, GABARAPL2, GAK, GALE, GALK1, GALT, GANAB, GAPDH, GAPVD1, GART, GATD1, GBE1, GC, GCA, GCC2, GCLC, GCLM, GDAP2, GDI1, GDI2, GET3, GET4, GFUS, GGA1, GGA3, GGCT, GID8, GINS1, GINS3, GINS4, GIPC2, GIT1, GLIPR2, GLMN, GLO1, GLOD4, GLRX, GLRX3, GLUL, GMDS, GMFB, GMFG, GMPPA, GMPPB, GMPR, GMPR2, GMPS, GNAS, GNB1, GNB2, GNB4, GNL1, GNPDA1, GNPDA2, GOLGA4, GOLPH3, GORASP2, GOT1, GPCPD1, GPHN, GPI, GPS1, GPX1, GPX4, GRB2, GRHPR, GRK6, GSDMD, GSPT1, GSR, GSS, GSTM3, GSTO1, GSTP1, GTPBP1, GUK1, GYG1, GYPC, GYS1, H1-2, H2AC21, H2BC14, H2BC21, H4C1, HABP2, HACD3, HACE1, HAGH, HARS1, HBA1, HBB, HBD, HBG2, HBM, HBQ1, HBS1L, HBZ, HCFC1, HCLS1, HDAC2, HDAC6, HDDC2, HDDC3, HDGF, HDHD2, HEBP1, HEBP2, HECTD3, HELZ, HEMGN, HEXIM2, HGH1, HGS, HINT1, HINT3, HK1, HM13, HMBS, HMGB3, HMGN5, HNRNPA1, HNRNPA1L2, HNRNPA2B1, HNRNPA3, HNRNPCL4, HNRNPD, HNRNPF, HNRNPH1, HNRNPH3, HNRNPK, HNRNPM, HNRNPR, HNRNPUL1, HP, HPCAL1, HPRT1, HPS5, HPX, HRG, HS1BP3, HSD17B12, HSP90AA1, HSP90AB1, HSP90B1, HSPA14, HSPA1B, HSPA1L, HSPA2, HSPA4, HSPA4L, HSPA5, HSPA6, HSPA8, HSPB1, HSPBP1, HSPD1, HSPE1, HSPH1, HTATIP2, HTATSF1, HTT, HUWE1, HYOU1, HYPK, IAH1, ICAM4, IDE, IDH1, IFI35, IFIT5, IGBP1, IGLL5, IKBKG, IL18, ILF2, ILF3, IMPA1, IMPACT, INF2, ING5, INPP5B, INPP5D, IP6K1, IPO11, IPO13, IPO4, IPO5, IPO7, IPO9, IQGAP1, IQGAP2, IQSEC1, IQSEC2, IRAK4, IREB2, IRF3, IRGQ, ISG15, ISG20, ISOC1, IST1, ISYNA1, ITIH1, ITIH2, ITIH4, ITPA, ITSN2, JUP, KARS1, KATNAL1, KATNAL2, KBTBD8, KCMF1, KCNAB2, KEL, KHNYN, KHSRP, KIAA0930, KIF13B, KIF5B, KLC1, KLC3, KLC4, KLHL18, KLKB1, KNG1, KPNA1, KPNA3, KPNA4, KPNA6, KPNB1, KPRP, KRAS, KRT18, KYAT1, L3HYPDH, LACTB2, LAMP1, LAMTOR2, LANCL1, LANCL2, LANCL3, LAP3, LARP1, LASP1, LBP, LCMT1, LCP1, LDHA, LDHB, LGALS1, LGALS3, LGALS8, LGALS9, LIMA1, LIN7C, LMAN1, LMNA, LPA, LPIN2, LRG1, LRRC20, LRRC40, LRRC57, LRRFIP2, LRSAM1, LSM14A, LSM2, LSM3, LSM4, LSM6, LSM8, LTA4H, LTF, LXN, LYPLA1, LYPLA2, LZIC, LZTFL1, MAD1L1, MAEA, MAGOH, MAN2C1, MAP1S, MAP2K1, MAP2K2, MAP2K3, MAP2K4, MAP3K7, MAP4K4, MAP4K5, MAPK1, MAPK1IP1L, MAPK3, MAPK9, MAPKAPK5, MAPRE1, MARCKSL1, MARK2, MARK3, MAT2A, MAT2B, MAVS, MBNL2, MBP, MCTS1, MDH1, MDH2, MEA1, METAP1, METAP2, METTL26, MIB1, MICAL3, MICALL2, MIEN1, MIF, MINDY3, MINK1, MINPP1, MKRN1, MLST8, MOB1A, MOB2, MOB4, MOCS3, MPP1, MPP7, MPST, MRE11, MRI1, MSN, MSTO1, MTAP, MTHFD1, MTM1, MTMR1, MTMR12, MTMR2, MTOR, MTPN, MTURN, MVD, MVP, MYCBP, MYF6, MYG1, MYH10, MYH14, MYH9, MYL1, MYL12A, MYL4, MYL6, MYLK, MYO18A, MYO1C, NAA10, NAA15, NAA20, NAA25, NAA50, NACA, NADK2, NADSYN1, NAE1, NAGK, NAMPT, NANS, NAP1L1, NAP1L4, NAP1L5, NAPA, NAPB, NAPG, NAPRT, NARS1, NASP, NAXD, NAXE, NCAPD2, NCAPG, NCAPH, NCBP1, NCEH1, NCK1, NCKAP1L, NCS1, NDE1, NDEL1, NECAP1, NECAP2, NECTIN1, NEDD4, NEDD4L, NEDD8, NEK9, NENF, NF2, NFE2, NFIA, NFX1, NGLY1, NHERF1, NHLRC2, NIBAN2, NIF3L1, NIN, NISCH, NIT1, NLE1, NME1, NME2, NME7, NMI, NMNAT3, NOAZFP, NONO, NPEPL1, NPEPPS, NPL, NPLOC4, NPTN, NQO2, NR2C2AP, NRAS, NRBF2, NRBP1, NRDC, NSF, NSFL1C, NT5C2, NT5C3A, NUBP1, NUBP2, NUCB1, NUCB2, NUCKS1, NUDC, NUDCD1, NUDCD2, NUDCD3, NUDT1, NUDT12, NUDT16, NUDT2, NUDT4, NUDT5, NUMA1, NUP153, NUP214, NUP43, NUP50, NUP54, NUP58, NUP62, NUP93, NUTF2, NXNL1, OARD1, OAT, OGFR, OLA1, OPLAH, OPTN, OSBP, OSBP2, OSBPL11, OSBPL3, OSBPL9, OSTF1, OTUB1, OTUD6B, OTULIN, OXSR1, P4HB, PA2G4, PAAF1, PABIR1, PABIR2, PABPC1, PABPC4, PACSIN2, PAFAH1B1, PAFAH1B2, PAFAH1B3, PAGE2, PAICS, PAIP1, PAK1, PAK2, PANK2, PARK7, PARP10, PARS2, PAXX, PBK, PCBD1, PCBD2, PCBP1, PCBP2, PCBP3, PCMT1, PCNA, PCNP, PCTP, PCYT2, PDAP1, PDCD10, PDCD5, PDCD6, PDCD6IP, PDCL3, PDE12, PDIA3, PDIA4, PDIA6, PDLIM1, PDXK, PDXP, PEA15, PEF1, PEPD, PEX11A, PF4, PF4V1, PFAS, PFDN1, PFDN2, PFDN4, PFDN5, PFDN6, PFKL, PFKM, PFKP, PFN1, PGD, PGGT1B, PGK1, PGLS, PGM1, PGM2, PGM2L1, PGP, PGRMC1, PHAX, PHB1, PHGDH, PHKA2, PHKB, PHPT1, PHYKPL, PICALM, PIEZO1, PIK3AP1, PIK3C3, PIK3CA, PIK3CB, PIK3R1, PIK3R4, PIN1, PIN4, PIP, PIP4K2A, PIP4K2B, PIP5K1C, PIR, PITHD1, PITPNA, PITPNB, PKLR, PKM, PKN1, PLA2G4A, PLAA, PLAAT2, PLCB3, PLCG1, PLEKHF1, PLEKHF2, PLG, PLIN3, PLPBP, PLS1, PLTP, PMFBP1, PML, PNP, PNPO, POMT2, PON1, PPA1, PPAT, PPCDC, PPCS, PPEF1, PPIA, PPIB, PPIE, PPIL3, PPIL4, PPIP5K2, PPM1A, PPM1B, PPM1F, PPME1, PPP1CA, PPP1CB, PPP1CC, PPP1R11, PPP1R7, PPP2CA, PPP2CB, PPP2R1A, PPP2R1B, PPP2R5A, PPP2R5B, PPP2R5D, PPP3CA, PPP3R1, PPP4C, PPP5C, PPP6C, PPP6R1, PPP6R2, PPP6R3, PRDX1, PRDX2, PRDX4, PRDX5, PRDX6, PREP, PRG4, PRKAA1, PRKACA, PRKAG1, PRKAR1A, PRKAR1B, PRKAR2A, PRKAR2B, PRKCA, PRKCB, PRKCI, PRKCSH, PRKDC, PRKG1, PRMT1, PRMT5, PROC, PROS1, PRPS1, PRPS2, PRPSAP1, PRPSAP2, PRRC1, PRUNE1, PRXL2B, PSAP, PSMA1, PSMA2, PSMA3, PSMA4, PSMA5, PSMA6, PSMA7, PSMB1, PSMB10, PSMB2, PSMB3, PSMB4, PSMB5, PSMB6, PSMB7, PSMB8, PSMC1, PSMC2, PSMC3, PSMC4, PSMC5, PSMC6, PSMD1, PSMD10, PSMD11, PSMD12, PSMD13, PSMD14, PSMD2, PSMD3, PSMD4, PSMD5, PSMD6, PSMD7, PSMD8, PSMD9, PSME1, PSME2, PSME4, PSMF1, PSMG1, PSMG2, PSPH, PTBP1, PTER, PTGES3, PTPA, PTPN11, PTPN2, PTPN23, PTPN7, PTRHD1, PTS, PURA, PURB, PUS10, PWP1, PYCR3, PYGB, PYGL, QNG1, RAB11A, RAB14, RAB18, RAB1A, RAB1B, RAB21, RAB23, RAB2A, RAB2B, RAB35, RAB3GAP1, RAB3GAP2, RAB3IL1, RAB4B, RAB5A, RAB5B, RAB5C, RAB6A, RAB6B, RAB6C, RAB7A, RAB8A, RAB8B, RABEP1, RABEP2, RABGAP1L, RABGEF1, RABGGTA, RABGGTB, RABL6, RAC1, RAD23A, RAD23B, RAD50, RALA, RALBP1, RAN, RANBP1, RANBP10, RANBP3, RANGAP1, RAP1A, RAP1B, RAP1GDS1, RAP2B, RAPGEF2, RARRES2, RARS1, RBBP7, RBKS, RBM3, RBM8A, RBMX, RDX, RECQL, REEP5, REL, RELA, REPS1, REXO2, RFESD, RGS10, RHCE, RHOA, RIC8A, RIDA, RIGI, RILP, RIMOC1, RMC1, RMDN3, RMND5A, RNF114, RNF123, RNF14, RNF213, RNF25, RNF7, RNH1, RNPEP, RO60, ROCK1, ROCK2, RP2, RPE, RPIA, RPL10A, RPL12, RPL13, RPL14, RPL15, RPL17, RPL18, RPL19, RPL21, RPL22, RPL23A, RPL24, RPL27, RPL27A, RPL28, RPL3, RPL34, RPL35A, RPL36, RPL36A, RPL36AL, RPL37A, RPL4, RPL5, RPL6, RPL7, RPL7A, RPLP0, RPLP1, RPLP2, RPRD1B, RPS10, RPS11, RPS12, RPS13, RPS14, RPS15A, RPS16, RPS17, RPS19, RPS2, RPS20, RPS21, RPS24, RPS25, RPS27A, RPS28, RPS3, RPS3A, RPS4X, RPS6, RPS6KA1, RPS6KA3, RPS6KB1, RPS6KB2, RPS7, RPS8, RPS9, RPSA, RPTOR, RRAGA, RRAGC, RRM1, RSU1, RTCA, RTN1, RTN4, RUFY1, RUVBL1, RUVBL2, RWDD1, RWDD4, S100A2, S100A4, S100A6, S100A9, SAA4, SACM1L, SAFB, SAR1B, SBDS, SBSN, SCAMP4, SCFD1, SCRN1, SCRN2, SCRN3, SCYL1, SCYL2, SEC13, SEC14L2, SEC14L4, SEC22B, SEC23A, SEC23IP, SEC31A, SELENBP1, SELENOO, SELENOP, SEMA7A, SEPSECS, SEPTIN11, SEPTIN6, SEPTIN7, SEPTIN8, SERBP1, SERPINA1, SERPINA3, SERPINA4, SERPINA5, SERPINA6, SERPINA7, SERPINB1, SERPINB9, SERPINC1, SERPIND1, SERPINF1, SERPINF2, SERPING1, SESN1, SFN, SGTA, SH3BGRL, SH3BGRL2, SH3BGRL3, SH3BP5L, SH3GL1, SH3GLB1, SH3GLB2, SHC1, SHMT1, SHPK, SIRT2, SKIC2, SKIC3, SKIC8, SKP1, SLC14A1, SLC25A5, SLC29A1, SLC2A1, SLC43A3, SLC4A1, SLC7A6OS, SLFN14, SLK, SLTM, SMAD2, SMAD4, SMC2, SMC4, SMIM1, SMS, SMYD5, SNAP23, SNAP29, SNCA, SND1, SNF8, SNX12, SNX15, SNX2, SNX22, SNX5, SNX6, SNX8, SNX9, SOD1, SORD, SOX6, SPAG9, SPART, SPTA1, SPTAN1, SPTB, SPTBN2, SQSTM1, SRCAP, SRGAP2, SRI, SRM, SRP72, SRP9, SRRT, SRXN1, SSB, SSNA1, ST13, STAM, STAM2, STAMBP, STAT5B, STAT6, STIP1, STK10, STK24, STK26, STK36, STK38, STK38L, STMN1, STMN2, STOM, STRAP, STUB1, STX10, STX2, STX4, STX6, STX7, STXBP3, STXBP4, SUGT1, SUMO4, SUPT5H, SVIP, SWAP70, SYAP1, SYK, SYNCRIP, SYNGR2, SYNJ1, TAB1, TAB3, TAF15, TAGLN2, TALDO1, TANGO2, TAOK3, TARDBP, TARS1, TBC1D13, TBC1D15, TBC1D17, TBC1D24, TBCA, TBCB, TBCC, TBCD, TBCEL, TCEA1, TCP1, TEPSIN, TES, TESC, TEX36, TF, TFG, TGM2, THEM6, THG1L, THOP1, THTPA, TIPRL, TKFC, TKT, TLCD4, TLN1, TLN2, TMBIM1, TMCC2, TMED2, TMED4, TMED9, TMOD1, TMOD3, TMPO, TMT1A, TNPO1, TNPO2, TNPO3, TNS1, TOLLIP, TOM1, TOM1L2, TOR1AIP2, TP53I3, TPD52L2, TPI1, TPK1, TPM1, TPM3, TPMT, TPP2, TPRG1L, TPT1, TRADD, TRAF2, TRAFD1, TRAPPC2B, TRAPPC3, TRIM21, TRIM23, TRIM25, TRIM58, TRIM65, TRIP10, TRIP4, TRIR, TRPM6, TSC22D1, TSC22D2, TSC22D4, TSG101, TSLIG1, TSN, TSNAX, TTC1, TTC38, TTC39C, TTLL12, TTPAL, TTR, TUBA1B, TUBA1C, TUBB4B, TUBG2, TUFM, TWF2, TXN, TXNDC17, TXNDC5, TXNL1, TXNRD1, UBA1, UBA3, UBA5, UBA6, UBA7, UBAC1, UBE2A, UBE2B, UBE2D2, UBE2F, UBE2H, UBE2I, UBE2K, UBE2L3, UBE2M, UBE2N, UBE2O, UBE2R2, UBE2V1, UBE2V2, UBE2Z, UBE3A, UBE3C, UBE4A, UBE4B, UBFD1, UBL4A, UBL7, UBQLN1, UBQLN2, UBQLN4, UBR1, UBR2, UBR3, UBR4, UBR7, UBXN1, UBXN6, UBXN7, UCHL3, UCHL5, UFC1, UFD1, UFM1, UGGT1, UGP2, UIMC1, ULK3, UMAD1, UMPS, UPF3B, URM1, UROD, UROS, USO1, USP11, USP12, USP14, USP15, USP19, USP24, USP25, USP4, USP47, USP5, USP7, USP9X, USP9Y, UTRN, VAC14, VAPA, VARS1, VASP, VAT1, VAV2, VBP1, VCL, VCP, VCPIP1, VIM, VPS13A, VPS13C, VPS25, VPS26B, VPS28, VPS29, VPS35, VPS36, VPS37A, VPS37B, VPS37C, VPS45, VPS4A, VTA1, VTI1A, VTN, VWF, WARS1, WASF2, WBP2, WBP4, WDFY1, WDR1, WDR20, WDR26, WDR37, WDR44, WDR45, WDR48, WDR77, WDR81, WDR91, WIPI1, WIPI2, WNK1, XK, XPNPEP1, XPO1, XPO4, XPO7, XPOT, XRN1, XYLB, YARS1, YBX1, YBX3, YKT6, YOD1, YWHAB, YWHAE, YWHAG, YWHAH, YWHAQ, YWHAZ, ZC3HAV1, ZC3HAV1L, ZFAND1, ZFYVE19, ZPR1, ZWILCH, ZZEF1
Column: mmc2.xlsx-Protein_quant-Gene_name
Caption: Supplemental Dataset 2

Genes (239): ABRA, ACLY, ACTG1, ACYP1, ADD1, ADD2, ADSL, AHCY, AHSP, AK1, ALAD, ALDH16A1, ALDH1A1, ALDOA, ANK1, ANXA7, APEH, APOA1, APOA2, APOB, APOC1, APOE, APOL1, ARF1, ARHGDIA, ARHGDIB, ASXL2, ATIC, ATP2B3, ATP6V1G1, BANF1, BLVRA, BLVRB, BPGM, BROX, C3, C4B, CA1, CA2, CA3, CALM1, CAMK2A, CAND1, CANX, CAPN1, CAPNS1, CAPZA1, CAST, CAT, CBR1, CCT2, CCT3, CCT5, CCT6A, CCT7, CCT8, CD47, CDC42, CFB, CFL1, CHD9, CLU, CNRIP1, COPS3, COPS7A, CUTA, CWC27, DBI, DCTN1, DCTN2, DDI1, DDT, DIAPH1, DMTN, DNAH6, DNAJA4, DNAJB1, DNAJB2, DNPEP, EIF4B, EIF5AL1, ENO1, EPB41, EPB42, FBXO32, FBXO7, FH, FLNA, FLOT1, GAPDH, GCLC, GCLM, GDI2, GLO1, GLRX3, GPI, GPS1, GRIK2, GSTO1, GYPC, HAGH, HBA1, HBB, HBD, HBG1, HEBP1, HINT1, HMBS, HNRNPK, HSP90AA1, HSP90B1, HSPA1B, HSPA4, HSPA8, IL18, ITIH1, ITIH2, KPNB1, LASP1, LDHA, LDHB, LTA4H, LXN, MDH1, MED12, MPP1, MPST, MSN, MTAP, MTPN, NANS, NAP1L1, NME1, NME2, NSFL1C, OAT, OXSR1, PA2G4, PARK7, PCMT1, PDCD6IP, PEPD, PFDN5, PFKL, PGAM4, PGD, PGK1, PHGDH, PHPT1, PIP4K2A, PITHD1, PKLR, PNP, PPIA, PPP2R1A, PRDX1, PRDX2, PRDX6, PRKACB, PRPS1, PSMA1, PSMA2, PSMA3, PSMA4, PSMA5, PSMA6, PSMA7, PSMB1, PSMB2, PSMB7, PSMC1, PSMC3, PSMC4, PSMD1, PSMD10, PSMD12, PSMD13, PSMD9, PSME1, PSME2, PSMF1, QKI, RAB1B, RAD23A, RAD23B, RAN, RANBP1, RAP1A, RDX, RGS10, RNF123, S100A12, S100A4, S100A6, SELENBP1, SERPINA1, SERPINA3, SERPINF2, SH3BGRL, SHCBP1L, SKP1, SLC2A1, SLC4A1, SNCA, SOD1, SORD, SPTA1, SPTB, ST13, STIP1, STOM, TALDO1, TBCA, TCP1, TGM2, TKFC, TMOD1, TPI1, TPM1, TPM3, TPP2, TXN, TXNRD1, UBA1, UBA52, UBE2L3, UBE2N, UBE2V2, UFC1, UGP2, UROD, USP14, VCP, YWHAB, YWHAE, YWHAG, YWHAZ, ZNF106, ZNF385B
Column: mmc10.xlsx-Site_quant-Gene_name
Caption: Supplemental Dataset 10

Genes (38): ADA2, CENPA, DDX39B, EIF3A, EIF3C, EIF3D, GBP2, H2BC21, MCM7, NAB2, NOP58, NTF4, PABPC1, PAIP1, POLR2A, POLR2F, PRPF8, RPL27, RPL28, RPL3, RPL4, RPS11, RPS12, RPS15, RPS19, RPS25, RPS27, RPS3A, SF3A3, SF3B1, SF3B3, SNRNP200, SRSF12, SRSF4, SUPT5H, TRA2B, U2AF1, U2AF2
Column: mmc29.xlsx-Nucle_acid_related_proteins-gene_name
Caption: Supplemental Dataset 29

Genes (474): AAK1, AAMDC, ABCB6, ABCC4, ABCF1, ABRAXAS2, ACIN1, ACLY, ACSS2, ACTG1, ADD1, ADD2, ADD3, ADGRV1, ADRA2A, AFDN, AGFG1, AHSP, AKAP19, ALAD, ALDOA, AMBRA1, AMPD2, ANK1, ANKRD26, ANKRD54, ANP32B, AP2A2, APBB1IP, APEH, APIP, APOA2, APOB, APOC4, APOE, APOL1, APRT, ARAF, ARFGAP1, ARHGAP1, ARHGAP17, ARHGAP23, ARHGEF7, ARK2N, ASAP1, ASPSCR1, ATG2A, ATG9A, ATP11C, ATP2B2, ATP7A, BAD, BAG1, BAG6, BCKDHA, BCLAF1, BIN2, BLVRB, BNIP3, C1R, C1orf198, C2CD2L, C2CD5, C3, C4A, C9, C9orf40, CA1, CA2, CA3, CALM1, CALR, CAND1, CANX, CAPNS1, CARHSP1, CAST, CAT, CBX3, CCDC6, CCNY, CCRL2, CCS, CCT3, CCT6A, CD2AP, CD44, CD99, CEP250, CFL1, CHORDC1, CIAPIN1, CLINT1, CLNS1A, CLTC, CNRIP1, COASY, CORO7, CPNE3, CRK, CRLF3, CSMD2, CSNK1A1, CSNK1G3, CTNND1, CTPS1, CTTN, CYBRD1, DBNL, DCAF11, DCAF6, DCAF8, DCX, DDI2, DDX39B, DENND1A, DENR, DHX9, DIAPH1, DIS3L2, DMTN, DNAJB6, DNAJC17, DNAJC6, DNM2, DNPH1, DTD1, DYRK1B, EEF1D, EHBP1L1, EIF3C, EIF3J, EIF3M, EIF4A1, EIF4B, EIF4G1, EIF5A2, EPB41, EPB41L2, EPB42, EPN1, EPS15L1, ERMAP, ERP44, EXOG, F11R, FAF1, FAM114A2, FAM234A, FAM53A, FANCD2OS, FASN, FBXO4, FCHO2, FGA, FHOD1, FKBP4, FLCN, FLOT2, FN3K, FRMD4A, FSCN1, FTH1, GAB1, GAPDH, GAPVD1, GBF1, GCFC2, GGA3, GIGYF2, GJB1, GK2, GMPR, GMPR2, GMPS, GNL1, GPHN, GPS1, GSTO1, GYPA, GYPC, HBA1, HBB, HBD, HBG1, HBG2, HDAC9, HDGF, HECTD4, HEMGN, HMBS, HNRNPA1, HNRNPA3, HNRNPH2, HSP90AA1, HSP90AB1, HSPA1B, HSPA4, HSPA8, HSPB1, HSPBP1, HSPH1, HUWE1, IFRD2, INPP5D, IQGAP2, ISCU, ITSN1, JPT1, KANK4, KCMF1, KEL, KIAA1614, KIF5B, KIF5C, KLC3, KLC4, KNG1, KPNA3, KPNA4, LASP1, LCP1, LMNA, LPIN2, LXN, MAGED2, MAP1S, MAP2K2, MAP3K7, MAP4K4, MARCHF7, MARCHF8, MARCKSL1, MARK2, MARK3, MARVELD2, MATR3, MBOAT2, MDH1, MICAL3, MICALL2, MICU3, MPP1, MRI1, MTMR2, MTSS1, MVD, MYH9, MYLK, MYO18A, MYO9B, NAGK, NAPRT, NCAPH, NEDD4L, NFIA, NME1, NPIPB7, NRBP1, NRDC, NSF, NUP214, NXNL1, OGFR, OPTN, OSBP2, OSTF1, OXSR1, PA2G4, PABIR1, PABIR2, PAK2, PALLD, PANK2, PARS2, PAXX, PCBP2, PCDHB14, PCNA, PCSK9, PDAP1, PDCD5, PDHA2, PEA15, PFDN4, PFKL, PGAM2, PGD, PGM2L1, PGRMC1, PHETA1, PHGDH, PHKA2, PHKB, PI4K2A, PIEZO1, PLEKHF2, PLG, PML, PPME1, PPP1R7, PPP2CA, PPP2R5D, PRDX1, PRDX2, PRDX6, PRKAR1A, PRKAR2A, PRKAR2B, PRPSAP2, PRUNE1, PSENEN, PSMA3, PSMA5, PSMC1, PSMC5, PSMC6, PSMD1, PSMD11, PSMD2, PSMD9, PSMF1, PSMG1, PTGES3, PTPN7, PTS, PUS1, RAB1A, RAB8A, RABEP1, RABL6, RAD23A, RAD23B, RALGAPA1, RAN, RANBP1, RANBP3, RAPGEF2, RBM10, RBM39, RBM8A, REPS2, RETREG2, REXO2, RIC8A, RILP, RNF123, RNF25, RNPS1, RPLP1, RPS3, RPS6KA3, RPTOR, S100A4, S100A9, SAAL1, SACK1H, SCAMP2, SCAMP3, SCFD1, SCRN2, SDCCAG8, SEC14L4, SEC31A, SEC62, SELENOP, SEMA5A, SERPINA1, SERPINC1, SFT2D2, SGTA, SH3BGRL, SH3GL1, SIPA1, SKP1, SLC12A7, SLC14A1, SLC20A2, SLC29A1, SLC2A1, SLC40A1, SLC43A1, SLC43A2, SLC4A1, SLC66A2, SLK, SMARCC2, SMIM1, SNCB, SNX22, SPAG9, SPP2, SPTA1, SPTB, SPTBN1, SQSTM1, SRRM1, SRRM2, SRSF2, SSB, SSH3, ST13, STAM, STK11, STK24, STK39, STMN1, STOM, STX4, STX7, SUMO4, SVIP, SYNJ1, SYNM, TAGLN2, TALDO1, TAOK3, TBC1D10B, TCEA1, TCP1, TGM2, THRAP3, TLN2, TMBIM1, TMC8, TMCC3, TMEM237, TMX1, TNS1, TPI1, TRA2B, TSC22D4, TTLL12, TXNL1, UBAC1, UBE2O, UBE2V1, UBR4, UCHL3, UFD1, UPF3B, UROD, USP15, USP24, USP5, USP9X, VAMP3, VASP, VCL, VCPIP1, VPS26B, VPS4A, WDR20, WDR26, WDR4, WDR44, WDR77, WIPI2, WNK1, WRNIP1, WWC3, XBP1, XK, XRN2, YARS1, YBX1, YBX3, YOD1, YWHAE, YWHAZ, ZC3HAV1, ZFYVE19, ZNF524, ZZEF1
Column: mmc6.xlsx-Site_quant-Gene_name
Caption: Supplemental Dataset 6

Paper: PMC7857547 (part 1 of 4)
